Source: Rummagene, which extracts columns of genes from supplementary tables. Genes are given as human symbols even where the study used another organism, and not in the table's order.

Genes (6): APOE, CACNA1A, CNTNAP2, POMP, SEMA6A, TLCD5
Column: IJO-72-938.nxml-Table_1-Gene_Symbol

Paper: PMC11329824
